Paper: PMC5762365 (part 6 of 13)
Gene lists read by software from the paper's tables and supplementary files (Rummagene). Names were converted to human gene symbols, whatever the organism studied; row order is not kept.

Column: oncotarget-08-111866-s003.xlsx-hep_liver_cancer-ID
Caption: (cancer over primary) which are involved in cancer and invasiveness and reverses these differences (**Supplementary Table 6**)
Genes (1656): AAMP, AASS, ABCA1, ABCA2, ABCC10, ABCC2, ABCC3, ABCC4, ABCC5, ABCC6, ABCD1, ABHD3, ABT1, ACAA1, ACAA2, ACAD9, ACADSB, ACADVL, ACO1, ACO2, ACOT7, ACOT8, ACP1, ACSL1, ACTB, ACTG1, ACTR10, ACTR1A, ACTR2, ACTR5, ACVR1B, ACYP2, ADAM17, ADAM19, ADAM9, ADARB1, ADD1, ADGRA3, ADH5, ADIPOR2, ADRA2C, AFDN, AFF1, AFF4, AGAP3, AGFG1, AGFG2, AGGF1, AGO2, AGO4, AGRN, AGTPBP1, AHCTF1, AHDC1, AHNAK, AIFM1, AIFM2, AIG1, AKAP13, AKAP8L, AKAP9, AKNA, AKR1B10, AKR1C1, ALCAM, ALDH4A1, ALDH9A1, ALG8, ALMS1, AMER1, AMT, ANAPC16, ANGEL1, ANKIB1, ANKRA2, ANKRD10, ANKRD12, ANKRD17, ANKRD27, ANLN, ANP32B, ANP32E, ANTXR2, ANXA2, ANXA3, ANXA9, AP1G1, AP1G2, AP1M2, AP3D1, AP3S1, AP4E1, APC, APEX1, APOE, APOL1, ARAP1, AREL1, ARFGAP1, ARFGEF2, ARGLU1, ARHGAP21, ARHGAP35, ARHGDIA, ARHGEF11, ARHGEF12, ARHGEF2, ARHGEF28, ARHGEF3, ARHGEF40, ARID1A, ARID2, ARID4B, ARID5B, ARIH1, ARK2N, ARL4D, ARL6IP1, ARMC5, ARNT, ARPC1A, ARPC5, ARSD, ARSL, ARVCF, ASAH1, ASAP2, ASAP3, ASF1B, ASH1L, ASPH, ASPM, ASPSCR1, ASRGL1, ASS1, ATAD2, ATAD3B, ATAD5, ATAT1, ATF2, ATF5, ATF6, ATG16L1, ATG2B, ATG9A, ATIC, ATM, ATN1, ATP11A, ATP11B, ATP2A2, ATP5ME, ATP5PF, ATP6V0A1, ATRN, ATRX, ATXN2, ATXN7L3B, AURKA, AURKB, AVL9, AXIN1, AXIN2, AXL, B2M, B3GLCT, B4GALT5, BAG5, BAX, BAZ1A, BAZ2A, BAZ2B, BBS10, BCAR1, BCAS3, BCL2L12, BCL9L, BCR, BCS1L, BDP1, BHLHE40, BICRAL, BIRC5, BLTP1, BLTP2, BLTP3A, BLZF1, BMAL2, BMI1, BMPR2, BNIP2, BPTF, BRD10, BRD7, BRMS1L, BRWD1, BRWD3, BSDC1, BSG, BTAF1, BTBD1, BTBD7, BTRC, BUB1B, C11orf68, C1S, C2CD5, C3, C5, CACFD1, CACTIN, CACYBP, CAD, CAMK2G, CAMSAP3, CAMTA1, CAP2, CASD1, CASKIN2, CASP2, CAST, CAVIN1, CBFA2T2, CBX3, CBX6, CBX8, CC2D1A, CCAR1, CCDC12, CCDC138, CCDC82, CCDC92, CCN1, CCNA2, CCNB1, CCNB1IP1, CCND3, CCNDBP1, CCNG1, CCNT1, CCNT2, CCT6A, CCT8, CDC20, CDC42BPA, CDC42BPB, CDC45, CDC73, CDCA3, CDH1, CDIN1, CDK2, CDK5, CDK5RAP1, CDKN1A, CDKN1B, CDKN3, CELSR2, CEMIP2, CENPA, CENPF, CENPV, CEP120, CEP164, CEP250, CEP350, CERT1, CES2, CFAP97, CFDP1, CHCHD10, CHD1L, CHD6, CHD7, CHDH, CHMP7, CHORDC1, CHTF18, CHTOP, CHUK, CIC, CIT, CKAP5, CKS1B, CLASP1, CLASP2, CLCC1, CLCN3, CLCN5, CLDN4, CLEC16A, CLIC1, CLINT1, CLK1, CLK3, CLMN, CLTC, CLU, CMTM6, CNDP2, CNNM2, CNOT1, CNOT4, CNOT9, COASY, COCH, COL16A1, COL18A1, COL1A1, COL9A2, COMT, COPG1, COPS5, COPS7A, COQ8A, COTL1, CPEB4, CPNE3, CREB3, CREB3L2, CRELD1, CRELD2, CRTC3, CRY1, CRYBG3, CSDE1, CSE1L, CSF1, CSGALNACT2, CSNK1E, CSNK1G1, CSNK2B, CTHRC1, CTNNA1, CTPS1, CTSA, CTSC, CTSD, CTTN, CUL5, CUL9, CUX1, CWF19L2, CYFIP2, DAAM1, DAG1, DALRD3, DAP3, DAPK1, DARS2, DAXX, DBI, DCAF8, DCBLD2, DCTN4, DCTPP1, DDX17, DDX27, DDX42, DECR1, DENND2B, DENND4C, DENND5B, DGCR6L, DHCR24, DHCR7, DHODH, DHRS7B, DICER1, DIDO1, DIP2A, DIP2B, DIS3, DIS3L2, DKC1, DLAT, DLG1, DLG5, DMD, DMKN, DMTN, DNAJA1, DNAJC10, DNAJC13, DNAJC15, DNAJC2, DNAJC4, DNM1L, DNMT3A, DNTTIP2, DOCK1, DOT1L, DPP4, DPP8, DPP9, DPY19L3, DPY19L4, DROSHA, DSN1, DST, DTNBP1, DTX3L, DTX4, DUSP11, DUSP3, DYNC1H1, DYNLL1, DYRK4, DZIP3, E2F1, ECI2, EEF1A1, EEF1E1, EEF2, EEF2K, EFCAB11, EFNB1, EFR3A, EGFR, EGLN1, EHBP1, EHBP1L1, EHMT2, EI24, EIF2AK2, EIF2AK4, EIF3A, EIF3E, EIF4B, EIF4G3, EIF5B, ELL2, EMC9, EML4, EMSY, ENAH, ENC1, ENDOD1, ENGASE, ENPP1, ENTPD6, EOGT, EPB41L1, EPHA2, EPHX2, EPRS1, EPS8L2, EPS8L3, ERAP1, ERAP2, ERBB2, ERBB3, ERBIN, ERRFI1, ESPN, ETV4, ETV5, EVPL, EXOC1, EXOC6B, EXOC8, EXOSC4, EXT2, EZH2, FAF1, FAH, FAM107B, FAM13B, FAM171A1, FAM193A, FAM20C, FAM217B, FARP1, FARP2, FARSA, FASN, FASTKD5, FAT1, FBXO2, FBXO21, FBXW7, FCGRT, FCHSD2, FER, FERRY3, FGFR1, FGFR4, FIG4, FKBP10, FKBP15, FKBP2, FLCN, FLNA, FLNB, FNBP4, FNDC3B, FNIP1, FNIP2, FOXJ2, FOXK1, FOXP1, FOXQ1, FOXRED1, FRAS1, FRYL, FSTL3, FXR1, FZR1, GALE, GAMT, GAPVD1, GARRE1, GARS1, GAS2L3, GATAD2B, GBA2, GBE1, GCC2, GCFC2, GCLC, GCN1, GDE1, GDI2, GET1, GET3, GFM1, GIGYF1, GIGYF2, GLTP, GLUD1, GLUD2, GNA13, GNAQ, GNAS, GNL3, GNPNAT1, GNPTAB, GOLGA3, GOLGA4, GOLGB1, GOLIM4, GOLPH3, GOLPH3L, GON4L, GORASP2, GOT1, GPAA1, GPAM, GPATCH4, GPKOW, GPRC5C, GPT2, GPX2, GRB10, GRB2, GRPEL1, GSK3B, GSR, GSTK1, GSTO1, GTF3C5, GTF3C6, GTSE1, H3-3B, H3-5, H6PD, HADHA, HAGH, HAUS8, HBS1L, HCFC1, HDAC7, HDHD2, HDLBP, HEATR5B, HECTD1, HECTD4, HEG1, HELZ, HES6, HEXB, HGS, HIF1A, HIPK3, HIRA, HIVEP1, HK2, HLA-C, HLA-E, HLTF, HMGA2, HMGB1, HMGCR, HMGCS1, HMGXB3, HNRNPA1, HNRNPA2B1, HNRNPAB, HNRNPK, HNRNPM, HNRNPUL1, HNRNPUL2, HOOK3, HPS3, HPS5, HS2ST1, HSP90AA1, HSPA5, HSPBP1, HSPD1, HSPG2, HTATSF1, HTRA2, HUWE1, IARS1, IARS2, ICAM1, ICE1, ICE2, ID3, IDE, IDH1, IFITM3, IFNAR1, IFNGR1, IFRD1, IFT122, IFT52, IFT74, IFT81, IGF1R, IGF2, IGF2R, IGFBP2, IGHMBP2, IGSF8, IL6R, IL6ST, ILF2, ILKAP, IMPDH2, INF2, ING5, INPP4A, INPP5D, INPP5F, INSR, INTS1, INTS2, INTS6, IPO7, IPO8, IQGAP1, IQGAP2, IQGAP3, IRGQ, ITGB5, ITPR2, ITPR3, ITPRID2, IVD, IVNS1ABP, JAK1, JARID2, JDP2, JMJD1C, JMY, JUN, KANK1, KANSL2, KAT6A, KAT6B, KAT8, KATNIP, KBTBD7, KDM3B, KDM4B, KDM5C, KDM6B, KHDC4, KHNYN, KIAA0319L, KIAA1217, KIAA1671, KIDINS220, KIF15, KIF16B, KIF20B, KIF21A, KIF23, KIF3C, KIF4A, KIFC1, KLF10, KLF13, KLHDC2, KLHDC8B, KLHL36, KMT2A, KMT2C, KMT2D, KMT2E, KMT5A, KNL1, KNTC1, KPNA6, KPNB1, KRAS, KREMEN1, KRT10, KTN1, L3MBTL2, LAMA5, LAMB1, LAMC1, LAMTOR2, LARP1B, LARP4B, LARS1, LATS1, LATS2, LBR, LDHA, LETM1, LGALS3, LHFPL2, LIPA, LMAN1, LMNA, LMNB2, LONP1, LPP, LRCH3, LRIG3, LRP1, LRP3, LRP5, LRP6, LRP8, LRPAP1, LRPPRC, LRRC1, LRRC42, LRRC47, LRRC59, LRRC61, LRRC8B, LRRC8D, LRRFIP1, LRSAM1, LSG1, LSM5, LYAR, LYPLA1, LYRM1, MACROH2A1, MAD1L1, MAGI1, MALT1, MAML1, MAN1A1, MAN2A1, MAOB, MAP1LC3B, MAP1S, MAP2K3, MAP2K7, MAP3K11, MAP4K3, MAP4K4, MAP7D1, MAPDA, MAPK12, MAPK6, MAPK8, MAPK8IP3, MAPRE1, MARCHF6, MARF1, MARK4, MARS1, MAST2, MAST3, MAT2A, MAVS, MBD2, MBD3, MBD5, MBD6, MBIP, MBP, MCCC2, MCM3, MCM3AP, MCM4, MCM6, MCM7, MCPH1, MCUR1, MDH1, MDM2, MDN1, MEAF6, MED13, MED13L, MED16, MED24, MEF2A, MEGF8, MEGF9, MERTK, MET, MEX3C, MFN2, MGAT1, MGAT5, MGME1, MGMT, MGRN1, MIA3, MICAL2, MICAL3, MIER1, MINK1, MISO1, MLH1, MLXIP, MLXIPL, MMAB, MMP14, MMUT, MON2, MORC2, MPHOSPH9, MPI, MPZL3, MRAS, MRFAP1, MRNIP, MRPL43, MRPL9, MRPS18A, MRPS28, MRPS35, MRTFA, MRTFB, MSH3, MSH6, MSI2, MT2A, MTA2, MTCL1, MTHFD1, MTHFD1L, MTMR3, MTNAP1, MTOR, MTR, MTSS2, MTX3, MVD, MYADM, MYBBP1A, MYC, MYCBP2, MYH10, MYO10, MYO1C, MYO1E, MYO5B, MYO5C, MYO6, MYRF, N4BP2L2, NAA15, NAA25, NAB1, NACA, NAGLU, NAP1L4, NARF, NASP, NAT10, NAV2, NBEAL2, NBN, NBR1, NCAPD3, NCAPG, NCBP1, NCEH1, NCKAP5L, NCLN, NCMAP, NCOA2, NCOA3, NCOA6, NCOA7, NCOR1, NCOR2, NCS1, NDRG1, NDRG2, NDST1, NDUFA10, NDUFB11, NEDD4, NEK6, NENF, NES, NF1, NFAT5, NFATC3, NFIX, NFKB1, NFKBIE, NFKBIL1, NFRKB, NHSL1, NHSL3, NIBAN2, NIPA1, NKD1, NLK, NME1, NOA1, NOL10, NOP16, NOP56, NOP58, NOTUM, NPAT, NPC1, NPLOC4, NPM1, NQO1, NR1D1, NR2F6, NRF1, NSD2, NSD3, NT5E, NUB1, NUCB2, NUFIP1, NUFIP2, NUMA1, NUP188, NUP205, NUP210, NUP37, NUP58, NUP85, NUP98, NXPE3, OCLN, OGA, OGDH, OGFOD3, OGT, ORAI3, ORC6, OS9, OSBPL11, OSBPL2, OSBPL8, OSGIN1, OSGIN2, OXR1, P4HB, PA2G4, PAAF1, PABPC1L, PACS2, PAICS, PALLD, PAM, PAN2, PAN3, PANK2, PANK3, PAPOLA, PARD3, PARP1, PARP10, PARP14, PATJ, PAXBP1, PBXIP1, PCCA, PCIF1, PCK2, PCSK6, PCYT2, PDCD11, PDHA1, PDIA4, PDS5A, PEAK1, PEX1, PEX16, PEX26, PEX5, PFAS, PFKFB2, PFKL, PFKP, PFN1, PGM1, PHC3, PHF20, PHF20L1, PHF3, PHF8, PHGDH, PHIP, PHLDA1, PHLDB1, PIAS3, PIAS4, PIBF1, PIDD1, PIEZO1, PIK3CA, PIK3CB, PIK3R1, PIKFYVE, PITPNB, PITPNM1, PITRM1, PKD2, PKN2, PKP4, PLCG1, PLD1, PLD3, PLEC, PLEKHA7, PLEKHG2, PLEKHO1, PLK1, PLK2, PLOD3, PLS1, PLXNA1, PLXNB1, PML, PMPCA, PMVK, PNISR, PNRC1, POC1B, POGK, POGZ, POLA1, POLDIP3, POLR1B, POLR2F, POLR2M, POLR3B, POLR3D, POP1, POR, POT1, PPA2, PPARA, PPFIBP1, PPID, PPIL1, PPM1G, PPM1H, PPOX, PPP1R15B, PPP1R21, PPP1R37, PPP1R9A, PPP2CA, PPP2R1A, PPP2R1B, PPRC1, PRC1, PRDM2, PRELID1, PREPL, PRKAB2, PRKAR1A, PRKD3, PRKDC, PROSER1, PRP4K, PRPF3, PRPF38B, PRPF6, PRPF8, PSAP, PSD4, PSEN1, PSKH1, PSMC2, PSMC5, PSMD11, PSMD12, PSMD14, PSMD2, PSMD4, PSPH, PTAR1, PTER, PTGR3, PTOV1, PTP4A3, PTPN1, PTPN2, PTPN21, PTPRA, PTPRF, PTPRG, PTPRS, PTPRU, PTRH2, PTTG1, PUDP, PUF60, PYGL, QARS1, QRICH1, R3HDM1, RAB14, RAB23, RAB33B, RAB3GAP1, RAB3GAP2, RAB40B, RAB4A, RAB8B, RABGAP1L, RABGGTB, RAD21, RAD50, RAF1, RALA, RALGAPB, RALGPS2, RALY, RAN, RANBP2, RANBP6, RAP1GAP2, RAPGEF1, RAPGEF2, RARS2, RASA1, RASA2, RASAL2, RASSF1, RBAK, RBBP4, RBBP6, RBFA, RBL2, RBM10, RBM12B, RBM14, RBM22, RBM26, RBM33, RBPJ, RC3H2, RCBTB1, RCL1, RCOR1, RCOR3, RECQL, RECQL5, REEP2, RELA, RELCH, RER1, REST, RETSAT, RFC2, RFC3, RFK, RFX5, RGL2, RGMB, RGP1, RHBDD2, RHOBTB1, RHPN2, RIC8B, RICTOR, RIGI, RIOK2, RIOK3, RIPK1, RIPK2, RMDN1, RNF130, RNF167, RNF19A, RNF213, RNF5, RNF6, RNMT, RNPEP, RO60, ROCK1, ROCK2, RPAP1, RPE, RPGRIP1L, RPL37, RPN1, RPRD2, RPS24, RPS6KA3, RRBP1, RREB1, RRM1, RRM2, RSPRY1, RTCB, RTN4, RYBP, S100A4, SACK1D, SACK1G, SACK1H, SACS, SAFB, SAMD4A, SAMHD1, SAP130, SARAF, SARDH, SARS1, SAT2, SBNO1, SBNO2, SCAF11, SCAF8, SCD, SCP2, SCRN2, SDC4, SDHA, SEC23A, SEC24A, SEC31A, SECISBP2L, SEL1L, SELENOS, SEMA4B, SEMA7A, SEPHS2, SEPTIN10, SERPINB9, SERPINE1, SERPINF1, SETD1A, SETD1B, SETD2, SETD5, SETDB1, SETX, SEZ6L2, SF3B2, SF3B4, SFXN2, SFXN4, SGK1, SGPL1, SGSM2, SH3BGRL3, SH3BP2, SH3KBP1, SHC1, SHOC2, SIK2, SIN3A, SIN3B, SIRT1, SKIC3, SKIL, SKP2, SLC12A9, SLC17A9, SLC1A4, SLC1A5, SLC25A12, SLC25A36, SLC25A42, SLC25A46, SLC26A1, SLC26A11, SLC29A1, SLC29A4, SLC2A1, SLC2A3, SLC30A1, SLC30A6, SLC33A2, SLC35A5, SLC35B2, SLC35C1, SLC36A1, SLC37A3, SLC38A2, SLC39A10, SLC39A4, SLC39A6, SLC40A1, SLC45A3, SLC48A1, SLC4A1AP, SLC4A7, SLC67A1, SLC6A6, SLC7A5, SLC9A8, SLK, SMAD4, SMAD5, SMARCA5, SMCR8, SMG5, SMG6, SMOX, SMURF2, SMYD2, SMYD4, SMYD5, SNAPC4, SNRK, SNRNP200, SNRNP48, SNX2, SNX27, SOBP, SOCS6, SORBS1, SORL1, SORT1, SOX4, SP1, SP100, SP3, SPAG1, SPAG9, SPARC, SPDL1, SPECC1L, SPHK2, SPIDR, SPIRE1, SPOPL, SPR, SPRING1, SPRY4, SPTBN1, SQLE, SQOR, SQSTM1, SRBD1, SRM, SRRM1, SRRM2, SRRT, SRSF5, ST3GAL1, ST6GALNAC4, STAG2, STAM, STAM2, STAT1, STAT2, STAT3, STAT5B, STIM2, STK11, STK11IP, STK17A, STK17B, STRADB, STXBP4, SUCO, SUGT1, SULF2, SULT1A2, SUMF2, SUN1, SUPT5H, SUPT6H, SUSD2, SUV39H2, SVIL, SYVN1, TAF1, TANC1, TASOR2, TBC1D13, TBC1D2B, TBC1D4, TBC1D8, TBC1D8B, TBL1X, TCAF1, TCEAL4, TCF12, TCF20, TCF3, TCF7L2, TCIRG1, TCTN3, TEAD4, TECPR2, TEDC2, TEP1, TET3, TEX2, TEX261, TFB1M, TFR2, TGFBI, TGFBR2, TGM2, THAP4, THBS1, THUMPD1, THYN1, TIAL1, TIMM17B, TIMM22, TIMM44, TIMP1, TIMP2, TIPARP, TJP1, TLK1, TM9SF4, TMEM127, TMEM128, TMEM131L, TMEM177, TMEM184C, TMEM185B, TMEM203, TMEM209, TMEM219, TMEM230, TMEM268, TMEM33, TMEM50B, TMEM62, TMEM63B, TMEM68, TMEM87B, TMEM98, TNFRSF21, TNRC6A, TNRC6B, TNS1, TNS2, TNS3, TNS4, TOE1, TOMM70, TONSL, TOP2A, TOP2B, TOPBP1, TOR1AIP1, TOR3A, TPCN1, TPI1, TPX2, TRAF3IP2, TRAK1, TRAPPC9, TRIB1, TRIM11, TRIM25, TRIM27, TRIM32, TRIM33, TRIP11, TRMT61A, TROAP, TRPM7, TRUB1, TSC2, TSFM, TSHZ1, TSLIG1, TSN, TSNAX, TSPYL2, TSPYL4, TSR2, TST, TTC1, TTC13, TTC17, TTC3, TTC38, TTI1, TTYH3, TUBB4B, TUBD1, TUBG2, TUBGCP2, TUBGCP6, TULP3, TUT7, TWF2, TXN, TXNL1, TXNRD1, TYMS, U2AF1, UACA, UBA2, UBAC1, UBASH3B, UBE2C, UBE2S, UBE2T, UBE2V2, UBE3B, UBE3C, UBN1, UBR2, UBR3, UBR4, UBXN2B, UBXN4, UBXN6, UCK1, UEVLD, UGP2, UMPS, UNC13D, UQCC1, UQCC6, URB2, USP20, USP24, USP28, USP31, USP33, USP36, USP47, USP48, USP54, USP9X, UTP20, UVRAG, VARS1, VAV2, VBP1, VCL, VCP, VCPIP1, VMP1, VPS13B, VPS13C, VPS16, VPS33A, VPS37B, VPS41, VPS4A, VPS54, VRK2, VSIG10L, WARS1, WASHC4, WDCP, WDFY1, WDFY3, WDR11, WDR12, WDR27, WDR33, WDR35, WDR5, WDR6, WEE1, WIPF2, WNK1, WNK2, WRAP53, WRAP73, WWC1, WWC3, WWP1, XPNPEP3, XRCC6, XRN1, XRN2, YARS1, YEATS2, YLPM1, YTHDF3, YWHAG, ZBED5, ZBTB17, ZBTB2, ZBTB26, ZBTB5, ZC3H11A, ZC3H12A, ZC3H13, ZC3H14, ZC3H7B, ZCCHC8, ZCCHC9, ZDHHC12, ZDHHC23, ZDHHC5, ZER1, ZFC3H1, ZFP36L2, ZFP91, ZFR, ZFYVE26, ZHX3, ZKSCAN5, ZKSCAN8, ZMIZ1, ZMYM1, ZMYM4, ZMYND8, ZNF106, ZNF148, ZNF160, ZNF277, ZNF281, ZNF282, ZNF292, ZNF335, ZNF37A, ZNF451, ZNF496, ZNF507, ZNF544, ZNF57, ZNF609, ZNF622, ZNF655, ZNF74, ZNF776, ZNF787, ZNF83, ZNFX1, ZRANB1

Column: oncotarget-08-111866-s003.xlsx-hep_liver_cancer-Genes_in_dataset
Caption: (cancer over primary) which are involved in cancer and invasiveness and reverses these differences (**Supplementary Table 6**)
Genes (1649): AAMP, AASS, ABCA1, ABCA2, ABCC10, ABCC2, ABCC3, ABCC4, ABCC5, ABCC6, ABCD1, ABHD3, ABT1, ACAA1, ACAA2, ACAD9, ACADSB, ACADVL, ACO1, ACO2, ACOT7, ACOT8, ACP1, ACSL1, ACTB, ACTG1, ACTR10, ACTR1A, ACTR2, ACTR5, ACVR1B, ACYP2, ADAM17, ADAM19, ADAM9, ADARB1, ADD1, ADGRA3, ADH5, ADIPOR2, ADRA2C, AFDN, AFF1, AFF4, AGAP3, AGFG1, AGFG2, AGGF1, AGO2, AGO4, AGRN, AGTPBP1, AHCTF1, AHDC1, AHNAK, AIFM1, AIFM2, AIG1, AKAP13, AKAP8L, AKAP9, AKNA, AKR1B10, ALCAM, ALDH4A1, ALDH9A1, ALG8, ALMS1, AMER1, AMT, ANAPC16, ANGEL1, ANKIB1, ANKRA2, ANKRD10, ANKRD12, ANKRD17, ANKRD27, ANLN, ANP32B, ANP32E, ANTXR2, ANXA2, ANXA3, ANXA9, AP1G1, AP1G2, AP1M2, AP3D1, AP3S1, AP4E1, APC, APEX1, APOE, APOL1, ARAP1, AREL1, ARFGAP1, ARFGEF2, ARGLU1, ARHGAP21, ARHGAP35, ARHGDIA, ARHGEF11, ARHGEF12, ARHGEF2, ARHGEF28, ARHGEF3, ARHGEF40, ARID1A, ARID2, ARID4B, ARID5B, ARIH1, ARK2N, ARL4D, ARL6IP1, ARMC5, ARNT, ARPC1A, ARPC5, ARSD, ARSL, ARVCF, ASAH1, ASAP2, ASAP3, ASF1B, ASH1L, ASPH, ASPM, ASPSCR1, ASRGL1, ASS1, ATAD2, ATAD3B, ATAD5, ATAT1, ATF2, ATF5, ATF6, ATG16L1, ATG2B, ATG9A, ATIC, ATM, ATN1, ATP11A, ATP11B, ATP2A2, ATP5ME, ATP5PF, ATP6V0A1, ATRN, ATRX, ATXN2, ATXN7L3B, AURKA, AURKB, AVL9, AXIN1, AXIN2, AXL, B2M, B3GLCT, B4GALT5, BAG5, BAX, BAZ1A, BAZ2A, BAZ2B, BBS10, BCAR1, BCAS3, BCL2L12, BCL9L, BCR, BCS1L, BDP1, BHLHE40, BICRAL, BIRC5, BLTP1, BLTP2, BLTP3A, BLZF1, BMAL2, BMI1, BMPR2, BNIP2, BPTF, BRD10, BRD7, BRMS1L, BRWD1, BRWD3, BSDC1, BSG, BTAF1, BTBD1, BTBD7, BTRC, BUB1B, C11orf68, C1S, C2CD5, C3, C5, CACFD1, CACTIN, CACYBP, CAD, CAMK2G, CAMSAP3, CAMTA1, CAP2, CASD1, CASKIN2, CASP2, CAST, CAVIN1, CBFA2T2, CBX3, CBX6, CBX8, CC2D1A, CCAR1, CCDC12, CCDC138, CCDC82, CCDC92, CCN1, CCNA2, CCNB1, CCNB1IP1, CCND3, CCNDBP1, CCNG1, CCNT1, CCNT2, CCT6A, CCT8, CDC20, CDC42BPA, CDC42BPB, CDC45, CDC73, CDCA3, CDH1, CDIN1, CDK2, CDK5, CDK5RAP1, CDKN1A, CDKN1B, CDKN3, CELSR2, CEMIP2, CENPA, CENPF, CENPV, CEP120, CEP164, CEP250, CEP350, CERT1, CES2, CFAP97, CFDP1, CHCHD10, CHD1L, CHD6, CHD7, CHDH, CHMP7, CHORDC1, CHTF18, CHTOP, CHUK, CIC, CIT, CKAP5, CKS1B, CLASP1, CLASP2, CLCC1, CLCN3, CLCN5, CLDN4, CLEC16A, CLIC1, CLINT1, CLK1, CLK3, CLMN, CLTC, CLU, CMTM6, CNDP2, CNNM2, CNOT1, CNOT4, CNOT9, COASY, COCH, COL16A1, COL18A1, COL1A1, COL9A2, COMT, COPG1, COPS5, COPS7A, COQ8A, COTL1, CPEB4, CPNE3, CREB3, CREB3L2, CRELD1, CRELD2, CRTC3, CRY1, CRYBG3, CSDE1, CSE1L, CSF1, CSGALNACT2, CSNK1E, CSNK1G1, CSNK2B, CTHRC1, CTNNA1, CTPS1, CTSA, CTSC, CTSD, CTTN, CUL5, CUL9, CUX1, CWF19L2, CYFIP2, DAAM1, DAG1, DALRD3, DAP3, DAPK1, DARS2, DAXX, DBI, DCAF8, DCBLD2, DCTN4, DCTPP1, DDX17, DDX27, DDX42, DECR1, DENND2B, DENND4C, DENND5B, DGCR6L, DHCR24, DHCR7, DHODH, DHRS7B, DICER1, DIDO1, DIP2A, DIP2B, DIS3, DIS3L2, DKC1, DLAT, DLG1, DLG5, DMD, DMKN, DMTN, DNAJA1, DNAJC10, DNAJC13, DNAJC15, DNAJC2, DNAJC4, DNM1L, DNMT3A, DNTTIP2, DOCK1, DOT1L, DPP4, DPP8, DPP9, DPY19L3, DPY19L4, DROSHA, DSN1, DST, DTNBP1, DTX3L, DTX4, DUSP11, DUSP3, DYNC1H1, DYNLL1, DYRK4, DZIP3, E2F1, ECI2, EEF1A1, EEF1E1, EEF2, EEF2K, EFCAB11, EFNB1, EFR3A, EGFR, EGLN1, EHBP1, EHBP1L1, EHMT2, EI24, EIF2AK2, EIF2AK4, EIF3A, EIF3E, EIF4B, EIF4G3, EIF5B, ELL2, EMC9, EML4, EMSY, ENAH, ENC1, ENDOD1, ENGASE, ENPP1, ENTPD6, EOGT, EPB41L1, EPHA2, EPHX2, EPRS1, EPS8L2, EPS8L3, ERAP1, ERAP2, ERBB2, ERBB3, ERBIN, ERRFI1, ESPN, ETV4, ETV5, EVPL, EXOC1, EXOC6B, EXOC8, EXOSC4, EXT2, EZH2, FAF1, FAH, FAM107B, FAM13B, FAM171A1, FAM193A, FAM20C, FAM217B, FARP1, FARP2, FARSA, FASN, FASTKD5, FAT1, FBXO2, FBXO21, FBXW7, FCGRT, FCHSD2, FER, FERRY3, FGFR1, FGFR4, FIG4, FKBP10, FKBP15, FKBP2, FLCN, FLNA, FLNB, FNBP4, FNDC3B, FNIP1, FNIP2, FOXJ2, FOXK1, FOXP1, FOXQ1, FOXRED1, FRAS1, FRYL, FSTL3, FXR1, FZR1, GALE, GAMT, GAPVD1, GARRE1, GAS2L3, GATAD2B, GBA2, GBE1, GCC2, GCFC2, GCLC, GCN1, GDE1, GDI2, GET1, GET3, GFM1, GIGYF1, GIGYF2, GLTP, GLUD1, GLUD2, GNA13, GNAQ, GNAS, GNL3, GNPNAT1, GNPTAB, GOLGA3, GOLGA4, GOLGB1, GOLIM4, GOLPH3, GOLPH3L, GON4L, GORASP2, GOT1, GPAA1, GPAM, GPATCH4, GPKOW, GPRC5C, GPT2, GPX2, GRB10, GRB2, GRPEL1, GSK3B, GSR, GSTK1, GSTO1, GTF3C5, GTF3C6, GTSE1, H3-5, H6PD, HADHA, HAGH, HAUS8, HBS1L, HCFC1, HDAC7, HDHD2, HDLBP, HEATR5B, HECTD1, HECTD4, HEG1, HELZ, HES6, HEXB, HGS, HIF1A, HIPK3, HIRA, HIVEP1, HK2, HLA-C, HLA-E, HLTF, HMGA2, HMGB1, HMGCR, HMGCS1, HMGXB3, HNRNPA1, HNRNPA2B1, HNRNPAB, HNRNPK, HNRNPM, HNRNPUL1, HNRNPUL2, HOOK3, HPS3, HPS5, HS2ST1, HSP90AA1, HSPA5, HSPBP1, HSPD1, HSPG2, HTATSF1, HTRA2, HUWE1, IARS1, IARS2, ICAM1, ICE1, ICE2, ID3, IDE, IDH1, IFITM3, IFNAR1, IFNGR1, IFRD1, IFT122, IFT52, IFT74, IFT81, IGF1R, IGF2, IGF2R, IGFBP2, IGHMBP2, IGSF8, IL6R, IL6ST, ILF2, ILKAP, IMPDH2, INF2, ING5, INPP4A, INPP5D, INPP5F, INSR, INTS1, INTS2, INTS6, IPO7, IPO8, IQGAP1, IQGAP2, IQGAP3, IRGQ, ITGB5, ITPR2, ITPR3, ITPRID2, IVD, IVNS1ABP, JAK1, JARID2, JDP2, JMJD1C, JMY, JUN, KANK1, KANSL2, KAT6A, KAT6B, KAT8, KATNIP, KBTBD7, KDM3B, KDM4B, KDM5C, KDM6B, KHDC4, KHNYN, KIAA0319L, KIAA1217, KIAA1671, KIDINS220, KIF15, KIF16B, KIF20B, KIF21A, KIF23, KIF3C, KIF4A, KIFC1, KLF10, KLF13, KLHDC2, KLHDC8B, KLHL36, KMT2A, KMT2C, KMT2D, KMT2E, KMT5A, KNL1, KNTC1, KPNA6, KPNB1, KRAS, KREMEN1, KRT10, KTN1, L3MBTL2, LAMA5, LAMB1, LAMC1, LAMTOR2, LARP1B, LARP4B, LARS1, LATS1, LATS2, LBR, LDHA, LETM1, LGALS3, LHFPL2, LIPA, LMAN1, LMNA, LMNB2, LONP1, LPP, LRCH3, LRIG3, LRP1, LRP3, LRP5, LRP6, LRP8, LRPAP1, LRPPRC, LRRC1, LRRC42, LRRC47, LRRC59, LRRC61, LRRC8B, LRRC8D, LRRFIP1, LRSAM1, LSG1, LSM5, LYAR, LYPLA1, LYRM1, MACROH2A1, MAD1L1, MAGI1, MALT1, MAML1, MAN1A1, MAN2A1, MAOB, MAP1LC3B, MAP1S, MAP2K3, MAP2K7, MAP3K11, MAP4K3, MAP4K4, MAP7D1, MAPDA, MAPK12, MAPK6, MAPK8, MAPK8IP3, MAPRE1, MARCHF6, MARF1, MARK4, MAST2, MAST3, MAT2A, MAVS, MBD2, MBD3, MBD5, MBD6, MBIP, MBP, MCCC2, MCM3, MCM3AP, MCM4, MCM6, MCM7, MCPH1, MCUR1, MDH1, MDM2, MDN1, MEAF6, MED13, MED13L, MED16, MED24, MEF2A, MEGF8, MEGF9, MERTK, MET, MEX3C, MFN2, MGAT1, MGAT5, MGME1, MGMT, MGRN1, MIA3, MICAL2, MICAL3, MIER1, MINK1, MISO1, MLH1, MLXIP, MLXIPL, MMAB, MMP14, MMUT, MON2, MORC2, MPHOSPH9, MPI, MPZL3, MRAS, MRFAP1, MRNIP, MRPL43, MRPL9, MRPS18A, MRPS28, MRPS35, MRTFA, MRTFB, MSH3, MSH6, MSI2, MT2A, MTA2, MTCL1, MTHFD1, MTHFD1L, MTMR3, MTNAP1, MTOR, MTR, MTSS2, MTX3, MVD, MYADM, MYBBP1A, MYC, MYCBP2, MYH10, MYO10, MYO1C, MYO1E, MYO5B, MYO5C, MYO6, MYRF, N4BP2L2, NAA15, NAA25, NAB1, NACA, NAGLU, NAP1L4, NARF, NASP, NAT10, NAV2, NBEAL2, NBN, NBR1, NCAPD3, NCAPG, NCBP1, NCEH1, NCKAP5L, NCLN, NCMAP, NCOA2, NCOA3, NCOA6, NCOA7, NCOR1, NCOR2, NCS1, NDRG1, NDRG2, NDST1, NDUFA10, NDUFB11, NEDD4, NEK6, NENF, NES, NF1, NFAT5, NFATC3, NFIX, NFKB1, NFKBIE, NFKBIL1, NFRKB, NHSL1, NHSL3, NIBAN2, NIPA1, NKD1, NLK, NME1, NOA1, NOL10, NOP16, NOP56, NOP58, NOTUM, NPAT, NPC1, NPLOC4, NPM1, NQO1, NR1D1, NR2F6, NRF1, NSD2, NSD3, NT5E, NUB1, NUCB2, NUFIP1, NUFIP2, NUMA1, NUP188, NUP205, NUP210, NUP37, NUP58, NUP85, NUP98, NXPE3, OCLN, OGA, OGDH, OGFOD3, OGT, ORAI3, ORC6, OS9, OSBPL11, OSBPL2, OSBPL8, OSGIN1, OSGIN2, OXR1, P4HB, PA2G4, PAAF1, PABPC1L, PACS2, PAICS, PALLD, PAM, PAN2, PAN3, PANK2, PANK3, PAPOLA, PARD3, PARP1, PARP10, PARP14, PATJ, PAXBP1, PBXIP1, PCCA, PCIF1, PCK2, PCSK6, PCYT2, PDCD11, PDHA1, PDIA4, PDS5A, PEAK1, PEX1, PEX16, PEX26, PEX5, PFAS, PFKFB2, PFKL, PFKP, PFN1, PGM1, PHC3, PHF20, PHF20L1, PHF3, PHF8, PHGDH, PHIP, PHLDA1, PHLDB1, PIAS3, PIAS4, PIBF1, PIDD1, PIEZO1, PIK3CA, PIK3CB, PIK3R1, PIKFYVE, PITPNB, PITPNM1, PITRM1, PKD2, PKN2, PKP4, PLCG1, PLD1, PLD3, PLEC, PLEKHA7, PLEKHG2, PLEKHO1, PLK1, PLK2, PLOD3, PLS1, PLXNA1, PLXNB1, PML, PMPCA, PMVK, PNISR, PNRC1, POC1B, POGK, POGZ, POLA1, POLDIP3, POLR1B, POLR2F, POLR2M, POLR3B, POLR3D, POP1, POR, POT1, PPA2, PPARA, PPFIBP1, PPID, PPIL1, PPM1G, PPM1H, PPOX, PPP1R15B, PPP1R21, PPP1R37, PPP1R9A, PPP2CA, PPP2R1A, PPP2R1B, PPRC1, PRC1, PRDM2, PRELID1, PREPL, PRKAB2, PRKAR1A, PRKD3, PRKDC, PROSER1, PRP4K, PRPF3, PRPF38B, PRPF6, PRPF8, PSAP, PSD4, PSEN1, PSKH1, PSMC2, PSMC5, PSMD11, PSMD12, PSMD14, PSMD2, PSMD4, PSPH, PTAR1, PTER, PTGR3, PTOV1, PTP4A3, PTPN1, PTPN2, PTPN21, PTPRA, PTPRF, PTPRG, PTPRS, PTPRU, PTRH2, PTTG1, PUDP, PUF60, PYGL, QRICH1, R3HDM1, RAB14, RAB23, RAB33B, RAB3GAP1, RAB3GAP2, RAB40B, RAB4A, RAB8B, RABGAP1L, RABGGTB, RAD21, RAD50, RAF1, RALA, RALGAPB, RALGPS2, RALY, RAN, RANBP2, RANBP6, RAP1GAP2, RAPGEF1, RAPGEF2, RARS2, RASA1, RASA2, RASAL2, RASSF1, RBAK, RBBP4, RBBP6, RBFA, RBL2, RBM10, RBM12B, RBM14, RBM22, RBM26, RBM33, RBPJ, RC3H2, RCBTB1, RCL1, RCOR1, RCOR3, RECQL, RECQL5, REEP2, RELA, RELCH, RER1, REST, RETSAT, RFC2, RFC3, RFK, RFX5, RGL2, RGMB, RGP1, RHBDD2, RHOBTB1, RHPN2, RIC8B, RICTOR, RIGI, RIOK2, RIOK3, RIPK1, RIPK2, RMDN1, RNF130, RNF167, RNF19A, RNF213, RNF5, RNF6, RNMT, RNPEP, RO60, ROCK1, ROCK2, RPAP1, RPE, RPGRIP1L, RPL37, RPN1, RPRD2, RPS24, RPS6KA3, RRBP1, RREB1, RRM1, RRM2, RSPRY1, RTCB, RTN4, RYBP, S100A4, SACK1D, SACK1G, SACK1H, SACS, SAFB, SAMD4A, SAMHD1, SAP130, SARAF, SARDH, SAT2, SBNO1, SBNO2, SCAF11, SCAF8, SCD, SCP2, SCRN2, SDC4, SDHA, SEC23A, SEC24A, SEC31A, SECISBP2L, SEL1L, SELENOS, SEMA4B, SEMA7A, SEPHS2, SEPTIN10, SERPINB9, SERPINE1, SERPINF1, SETD1A, SETD1B, SETD2, SETD5, SETDB1, SETX, SEZ6L2, SF3B2, SF3B4, SFXN2, SFXN4, SGK1, SGPL1, SGSM2, SH3BGRL3, SH3BP2, SH3KBP1, SHC1, SHOC2, SIK2, SIN3A, SIN3B, SIRT1, SKIC3, SKIL, SKP2, SLC12A9, SLC17A9, SLC1A4, SLC1A5, SLC25A12, SLC25A36, SLC25A42, SLC25A46, SLC26A1, SLC26A11, SLC29A1, SLC29A4, SLC2A1, SLC2A3, SLC30A1, SLC30A6, SLC33A2, SLC35A5, SLC35B2, SLC35C1, SLC36A1, SLC37A3, SLC38A2, SLC39A10, SLC39A4, SLC39A6, SLC40A1, SLC45A3, SLC48A1, SLC4A1AP, SLC4A7, SLC67A1, SLC6A6, SLC7A5, SLC9A8, SLK, SMAD4, SMAD5, SMARCA5, SMCR8, SMG5, SMG6, SMOX, SMURF2, SMYD2, SMYD4, SMYD5, SNAPC4, SNRK, SNRNP200, SNRNP48, SNX2, SNX27, SOBP, SOCS6, SORBS1, SORL1, SORT1, SOX4, SP1, SP100, SP3, SPAG1, SPAG9, SPARC, SPDL1, SPECC1L, SPHK2, SPIDR, SPIRE1, SPOPL, SPR, SPRING1, SPRY4, SPTBN1, SQLE, SQOR, SQSTM1, SRBD1, SRM, SRRM1, SRRM2, SRRT, SRSF5, ST3GAL1, ST6GALNAC4, STAG2, STAM, STAM2, STAT1, STAT2, STAT3, STAT5B, STIM2, STK11, STK11IP, STK17A, STK17B, STRADB, STXBP4, SUCO, SUGT1, SULF2, SULT1A2, SUMF2, SUN1, SUPT5H, SUPT6H, SUSD2, SUV39H2, SVIL, SYVN1, TAF1, TANC1, TASOR2, TBC1D13, TBC1D2B, TBC1D4, TBC1D8, TBC1D8B, TBL1X, TCAF1, TCEAL4, TCF12, TCF20, TCF3, TCF7L2, TCIRG1, TCTN3, TEAD4, TECPR2, TEDC2, TEP1, TET3, TEX2, TEX261, TFB1M, TFR2, TGFBI, TGFBR2, TGM2, THAP4, THBS1, THUMPD1, THYN1, TIAL1, TIMM17B, TIMM22, TIMM44, TIMP1, TIMP2, TIPARP, TJP1, TLK1, TM9SF4, TMEM127, TMEM128, TMEM131L, TMEM177, TMEM184C, TMEM185B, TMEM203, TMEM209, TMEM219, TMEM230, TMEM268, TMEM33, TMEM50B, TMEM62, TMEM63B, TMEM68, TMEM87B, TMEM98, TNFRSF21, TNRC6A, TNRC6B, TNS1, TNS2, TNS3, TNS4, TOE1, TOMM70, TONSL, TOP2A, TOP2B, TOPBP1, TOR1AIP1, TOR3A, TPCN1, TPI1, TPX2, TRAF3IP2, TRAK1, TRAPPC9, TRIB1, TRIM11, TRIM25, TRIM27, TRIM32, TRIM33, TRIP11, TRMT61A, TROAP, TRPM7, TRUB1, TSC2, TSFM, TSHZ1, TSLIG1, TSN, TSNAX, TSPYL2, TSPYL4, TSR2, TST, TTC1, TTC13, TTC17, TTC3, TTC38, TTI1, TTYH3, TUBB4B, TUBD1, TUBG2, TUBGCP2, TUBGCP6, TULP3, TUT7, TWF2, TXN, TXNL1, TXNRD1, TYMS, UACA, UBA2, UBAC1, UBASH3B, UBE2C, UBE2S, UBE2T, UBE2V2, UBE3B, UBE3C, UBN1, UBR2, UBR3, UBR4, UBXN2B, UBXN4, UBXN6, UCK1, UEVLD, UGP2, UMPS, UNC13D, UQCC1, UQCC6, URB2, USP20, USP24, USP28, USP31, USP33, USP36, USP47, USP48, USP54, USP9X, UTP20, UVRAG, VARS1, VAV2, VBP1, VCL, VCP, VCPIP1, VMP1, VPS13B, VPS13C, VPS16, VPS33A, VPS37B, VPS41, VPS4A, VPS54, VRK2, VSIG10L, WARS1, WASHC4, WDCP, WDFY1, WDFY3, WDR11, WDR12, WDR27, WDR33, WDR35, WDR5, WDR6, WEE1, WIPF2, WNK1, WNK2, WRAP53, WRAP73, WWC1, WWC3, WWP1, XPNPEP3, XRCC6, XRN1, XRN2, YARS1, YEATS2, YLPM1, YTHDF3, YWHAG, ZBED5, ZBTB17, ZBTB2, ZBTB26, ZBTB5, ZC3H11A, ZC3H12A, ZC3H13, ZC3H14, ZC3H7B, ZCCHC8, ZCCHC9, ZDHHC12, ZDHHC23, ZDHHC5, ZER1, ZFC3H1, ZFP36L2, ZFP91, ZFR, ZFYVE26, ZHX3, ZKSCAN5, ZKSCAN8, ZMIZ1, ZMYM1, ZMYM4, ZMYND8, ZNF106, ZNF148, ZNF160, ZNF277, ZNF281, ZNF282, ZNF292, ZNF335, ZNF37A, ZNF451, ZNF496, ZNF507, ZNF544, ZNF57, ZNF609, ZNF622, ZNF655, ZNF74, ZNF776, ZNF787, ZNF83, ZNFX1, ZRANB1
